Paper: PMC12302926
Source: Rummagene, which extracts columns of genes from supplementary tables. Genes are given as human symbols even where the study used another organism, and not in the table's order.

Column: mmc2.docx-0-Gene_symbol
Genes (70): PIGR CRISPLD2 MINDY1 RAB5B SULT1A1 CREG1 LPL CHMP1B S100A8 JUP CD9 CSAD CHMP2A MFGE8 PKP1 JCHAIN CD81 ATIC ANXA7 TF LBP C3 CSN2 QSOX1 CIB1 GCHFR SDCBP GGT1 PANK1 FGG TPD52L1 TXNDC17 GGT5 CHI3L1 ABCG2 HTRA1 HHIPL2 HPN CTSZ RBP4 YKT6 PARK7 CSF2RB PCDHGA2 LPO GPI LALBA ANXA5 RAB8A CSN1S1 SPCS3 B2M SERPING1 PGLYRP1 GP2 SLC34A2 CHMP1A GALM KRT76 SCAMP2 SAR1A DSP AGPAT1 GANAB ITM2B CRISP3 SIL1 OSTF1 S100A9 LAP3
